Paper: PMC13677371
Source: Rummagene, which extracts columns of genes from supplementary tables. Genes are given as human symbols even where the study used another organism, and not in the table's order.

Column: Table_1.DOCX-0-Gene
Genes (6): FASN, PLA2G2A, ALG2, TYMP, GAPDH, SMPD3

Column: Table_1.DOCX-3-Gene
Genes (5): ALG2, TYMP, PLA2G2A, FASN, SMPD3
